Paper: PMC12037106
Gene lists read by software from the paper's tables and supplementary files (Rummagene). Names were converted to human gene symbols, whatever the organism studied; row order is not kept.

Column: v1.xml-Table_1-Gene
Genes (20): APOB, ATM, DBI, DNMT3A, ERCC6, ERCC8, FOXO3, GHR, IGF1, IL11, KL, LMNA, NPPB, PCSK9, SH2B3, SIRT6, TERT, TET2, WRN, ZMPSTE24

Column: v1.xml-Table_2-Gene
Genes (7): DBI, GHR, IGF1, KL, LMNA, NPPB, PCSK9
